Paper: PMC10688473
Gene lists read by software from the paper's tables and supplementary files (Rummagene). Names were converted to human gene symbols, whatever the organism studied; row order is not kept.

Column: 13073_2023_1261_MOESM1_ESM.xlsx-Table_S7-Gene
Caption: Putatively neutral variants were selected from the gnomAD v2.**1**  Additional file 1: Table S1. Number of variants per class in complete, training, and testing datasets. Table S2. Description of features used for LoGoFunc’s development. Table S3. Fisher's exact test results comparing the GOF, LOF, and neutral variants across protein features. Table S4. Odds ratios and log odds ratios comparing the GOF, LOF, and neutral variants across protein features. Table S5. Fisher's exact test results comparing the GOF and LOF variants across protein features. Table S6. Odds ratios and log odds ratios comparing the GOF and LOF variants across protein features. Table S7. GOF, LOF, and neutral prediction 95% confidence intervals per gene. Table S8. Feature importance values for features used to train LoGoFunc. Table S9. PheWAS using predicted GOF and LOF missense variants in the BioMe BioBank cohort. Table S10. Replicated PheWas results on an independent BioMe WES cohort
Genes (2149): THBS1, CNGB3, PAX6, BMPR1A, TSC1, HDAC8, HACL1, RPL15, NAF1, SPINK5, SOHLH1, DNAJC7, DBT, KCNK16, SP7, FEZF1, SH2B1, RPL27, CACNB2, RORC, ERBIN, SLC6A3, GABRD, CFAP53, SIGMAR1, SMARCA2, TGM1, RAB3GAP1, DGUOK, PGM1, OPA1, IDH2, IL37, SLC9A6, VPS35, OFD1, TCF4, TMEM265, CYP21A2, ADRA2A, VARS1, CHRD, SIL1, MXRA8, KLHL7, ANKRD1, KRAS, NLRP3, MCCC1, THBD, KIDINS220, GPIHBP1, WDR72, PTPN22, RECQL, GHRHR, SOX2, FSHB, CACNA1D, CEBPE, ARHGDIA, ZC4H2, ABCA7, ATP6V0A4, DERL3, KAT6A, TBXA2R, LETM2, MAGEL2, PROK2, MED13L, CHCHD10, LACC1, TRIP4, SLC52A3, UMOD, CRTAP, JAG1, MRPS15, SDHB, TRAPPC2, CADM1, WNT1, TERT, MAGT1, DNASE1, EPS15L1, PKIG, JAK2, RAB10, FAM151A, FIG4, G6PC3, HSPA9, FITM2, AP1B1, COA7, CNTNAP2, MPZ, ZMYND11, CELSR1, CLCNKB, SMAD6, DDRGK1, DDX59, CACNA2D1, APOB, EYS, GNAS, NPPA, ECE1, SLC30A2, KIF1B, SMG9, ASH1L, ZNF711, KIF5A, SOX9, TRPV6, GBA2, MLX, DNAI2, SPAG1, SPTBN4, PINK1, ZBTB18, ADAMTS3, SOX10, RHO, SIX5, DNAH9, SMOC2, EXT1, KCNJ1, TCIRG1, HMGA2, GPHN, SZT2, DYNC2I1, GJB6, ODC1, TBX20, EXTL3, TPH2, ITGA4, NCF4, GJA8, DNAAF3, AARS1, RNF224, SLC30A5, ETHE1, LSS, NR2F1, KRIT1, ERCC3, SLC20A2, RALGAPA1, GNAL, CDC73, NPC1, UNC45A, PAFAH1B1, PRMT7, LHX3, IL10, ARCN1, MPV17, WDR26, PIDD1, ATP6V1C2, MSH2, UROD, MYPN, SPG7, RENBP, ZACN, IQSEC2, LGI1, CD79A, KCNJ11, MYH7, TMLHE, ZBTB24, LARP7, RNF43, DHX30, RSPO1, EPHA4, HFE, PLOD2, LOX, PRF1, SNRNP48, HCN4, TAFAZZIN, TSGA10, SDHA, ECHS1, TSC2, SIPA1, MAF, COL6A1, CLMP, LMOD3, NLRC4, PAX8, ATP2B2, UNK, APOC3, TDRD7, FANCC, SHROOM3, PTPN23, ACADVL, TUBB4A, RAG1, POLR3B, GLA, AIMP1, SEPTIN12, ZMPSTE24, DNMT3B, PLA2G6, GSS, ADGRG2, ABL1, PUS1, EXOC8, FXN, ADGRG1, DUOX1, MYO18B, TNFRSF11B, PTEN, SAMD9, MECP2, FUT2, FGB, AGPAT2, MFSD8, SPRED1, SERAC1, TEAD1, POMT2, RAP1B, DNAAF1, CCN6, HAVCR2, ALAS2, MKRN3, ANGPTL4, NBEAL2, GABRB2, MAFB, WNT3, CELSR2, CTSW, SYNGAP1, RYR1, GLRA1, NDE1, CYP11A1, SLC12A5, AAGAB, SERPIND1, MED13, TBX22, PLN, COL6A3, PADI6, TET2, DNAAF5, RAB3GAP2, ITGB1BP2, DNAAF6, USP18, CASKIN2, SALL2, DSC2, RAB18, PORCN, DSE, IL6ST, CFAP251, PODXL, PTPN2, NKX2-6, GNB1, KL, MYL3, FBXL5, EFEMP1, PKD1, FOXE3, AGL, TGIF1, SRD5A2, SMG8, NPR2, WAS, TOR1AIP1, DACT1, SLC12A3, MYLK, LRRK2, MCM7, SETD1A, COL17A1, PALB2, GRXCR2, STK11, TIMM44, CIT, RSPH4A, RP1, NEUROG3, TMC1, DLGAP2, RORA, KCNH2, PCDH19, VAX1, CSTB, PIK3R1, C12orf43, ACP5, CLCN2, MDH2, SNTA1, AKT3, CDKL5, CYP11B2, TBL1XR1, GUCY2C, VHL, ILDR1, GNRHR, FANCE, APC2, C4A, COXFA4, METTL23, SGSH, KCNV2, EPHB6, WNT5A, LRRK1, NOP14, NRXN1, ACAA1, ACD, C4B, BBS2, ESCO2, TRIP13, PSMB4, KCTD3, ITGA6, PRDM8, KRT14, CHEK2, OXR1, SCN2B, HEPACAM, RHOG, UBR1, CFAP58, STAG1, FGF8, CRB1, OPN1LW, NHS, DYSF, GRIA3, SLC25A4, TBCE, ATP7A, DICER1, CACNA1H, FH, TRAF3, ZNF469, STX11, FMR1, DNMBP, AMT, GHSR, IGBP1C, BIN1, RUSC2, PDLIM5, ANTXR2, SEMA3C, ENPP1, PKHD1, PRKG1, MVK, VPS13B, HSPG2, POLG, PIEZO2, RD3, CDKN1B, IDS, IL1RAPL1, TUBA8, ATP6V1B2, AR, CBS, RAD50, GLDC, IL36RN, TRPA1, NEMF, GLUD1, SLC5A7, PBX1, ISCA2, STAG2, ENG, GUCY2D, SLC9A1, RAB13, OPN1MW, MTOR, COL4A4, GALK1, NR5A1, NRG4, HRAS, CTLA4, LRP2, SPTBN2, SLC7A9, ZDHHC9, PCBD1, SDHC, RAC2, NFKBIA, WT1, LZTR1, NNT, NXPH3, FAM111B, HARS1, CANT1, ALMS1, RUNX2, KCNA1, GCH1, POLR3A, SPA17, SGCE, GBA1, BCHE, NCF2, MMP13, FSHR, ALPK3, GLI1, SLC34A3, BCS1L, MCM8, SMARCB1, RIMS2, PIAS4, WDR11, RBCK1, GP1BA, GJB1, CFAP221, NBAS, LRP4, SLC6A1, TP63, LRBA, ELN, USH2A, RPS20, NEUROG1, GARS1, PNPLA6, DNASE1L3, NEUROD1, WNT4, XPO5, AGK, BARD1, TARDBP, EPB42, MTNR1B, CEP78, ADRA2B, AP1S2, TBXT, GRK5, KARS1, VWA3B, SLC25A24, NECTIN1, KCNC3, HBB, SMCHD1, REV3L, MLC1, ZPR1, STIM1, MSTO1, DNAH8, P4HB, CRB2, TAF6, APOA1, KCNN4, RPLP0, IL1RN, NDUFB10, TRPM1, VWF, MNX1, CCBE1, PPM1D, FMN2, DPAGT1, HGD, EMD, HNF1B, TNFRSF1A, HPDL, CEBPA, USH1G, MN1, BRIP1, RETREG1, KIT, GNAT1, ANG, DUOXA2, RNF13, LRP5, KCNQ3, HCCS, SLC22A12, LAT, TRMT10A, MAP3K14, SCN1A, SERPINB6, NEU1, GRIN2A, DPP6, CCDC47, PRPF31, HUWE1, SMAD2, PYCR2, GATA6, DNAJC3, EIF3J, RBL1, SLC37A4, FBN2, ACTA1, ATP6V0A2, NSUN2, RAD51D, MKRN2, ZIC1, CAMK4, RFX6, SSR4, FGFR2, HINT1, TSHZ1, SCN9A, FLG2, REN, ARV1, TRPM4, CFAP65, CSF2RB, CTPS1, SERPINA12, TMPRSS15, PKD1L1, CWH43, UNC13A, KCNE5, CARD9, LYST, SURF1, IL12B, PATL2, SCN1B, CHAT, NHERF2, MYO7A, RPS10-NUDT3, POLR3H, SORL1, GZF1, SLC22A4, UBA7, ZNHIT3, VAPB, PAK1, KMT2C, SACS, MCCC2, PRR12, CLCNKA, ALDH18A1, KDM1A, LEPR, SIM2, PLCB4, NDP, CTSC, SLC26A3, NPEPPS, BPNT2, CLTC, CSNK1G1, PLEKHM1, KCNJ8, DMD, SLC2A2, KIFBP, TBC1D32, HIVEP2, DCAF17, BICRA, VPS13C, PTHLH, YY1AP1, NLGN2, LIPA, F2, PPARG, HERC1, SBF1, KCNQ4, EIF2B5, SLC52A2, MKKS, SGPL1, F13A1, SMAD3, CENPF, TIMM8A, FRRS1L, PCNT, POLR2H, ANKRD49, PHGDH, CAVIN4, FAS, TAC3, POU4F1, SPINK1, HNMT, PANK2, SMN1, CYP19A1, AMH, SPOP, PMM2, PSPH, GNPTAB, TOMM70, RSRC1, CHRDL1, CIB3, INVS, FKTN, SMPD1, SVIL, SPECC1L, TAF1, HCRTR2, TELO2, PMS2, KLF15, DRC4, CCDC186, TTC29, AGA, PRNP, LAMB2, IKBKB, TDP1, TSPOAP1, MSX2, DRC9, KRT1, SOD1, NRROS, SH2D1A, SIN3A, CDON, CRX, ACVRL1, SETD2, ZIC2, CHD2, KRT16, DSG2, PCSK9, PDE6H, GRK2, GABRA3, SIX3, DYNC1H1, CAPN1, ATL1, SLC1A1, KCNB1, MYL2, PYGL, FOXP4, TEK, CHMP1A, SCO1, TUBB3, DMXL2, MTO1, SLC4A11, ADD3, STRA6, DNAJB2, NOVA2, GUCY1A1, ZSWIM6, CNNM4, NDUFV1, PTCH1, VANGL1, PAK3, BCAP31, NSMCE2, TAB2, CAV3, SMARCE1, PIK3CD, LAMC2, COL6A2, IL10RB, DDX3X, TBCK, THOC6, KCNT2, SPINT2, GSDME, KCNK3, BBS1, AICDA, QARS1, GRIK2, FLG, TTC19, TBC1D7, LEP, KCNJ5, MYF5, FAM131B, RAD21, EHMT1, ALAD, CHKB, ADGRB2, NHLRC1, LAMA3, VPS26C, KCNC1, MCHR1, USP9X, TPSG1, GRIN2B, IKBKG, SERPINA6, MSH6, RPS19, GCDH, CLDN16, KCNA5, NRL, SERPINA1, PTPN11, RFXANK, DOCK3, STS, RER1, CCDC60, KAT6B, RHCE, CBLB, GBE1, MTMR2, YIPF5, CFC1, C19orf12, TPM2, DNAJB11, NEB, RPL19, IRF6, SLC4A10, MME, POGZ, PSMA3, SDHAF1, ROBO1, C3orf52, LMNA, INSL3, ANK1, CDC45, NDUFS8, DLL4, DDX24, PHKA2, HOXD4, EPB41L1, ABCA12, DAG1, CHN1, GLRA2, BBS10, SUN5, HOXC13, FOXRED1, ATP13A2, KITLG, INSR, PRKD1, DRD5, BIVM-ERCC5, NAXE, TSPYL1, ODAD1, LPL, FKBP11, DAB1, SYT1, TBK1, PROC, PIGS, LIPC, KLF1, F5, ABCA5, CENPO, NOTCH2, TPM1, RIT1, CHRNA4, TTLL5, ACTC1, GLP1R, RARB, JPH2, KCNE3, NALCN, COL27A1, BGN, RAB39B, LAMA1, CPOX, CHD7, RSPH9, MPZL2, TBL1X, TRMT1, TGFB1, OTUD6B, ACTL6B, ABCG8, KISS1, CC2D1A, GRIN1, SDHD, TBX2, SOCS1, POMGNT1, FMO3, ODAPH, COG6, PLS3, NEURL2, MAPT, SHOC2, TYROBP, OPHN1, AIRE, CDH1, MAB21L2, TNNT2, TBX6, SOX17, TMEM53, ATP11C, YAP1, HEY2, KCND3, SLC13A5, CNTNAP5, IFNGR2, TNFRSF9, PRKAG3, TBX5, LTBP2, BPTF, BMPR2, RNF216, RS1, MYOT, SLC5A5, UNC80, ODAD3, FRAS1, MYOF, PSEN1, SHOX2, ARHGAP31, LRP6, ATM, CYP1B1, ITGB4, CRPPA, STK36, SCO2, KLHL3, POLR1A, POMP, ANGPTL5, SLC25A22, BCO1, DISP1, GCK, MBOAT7, NUS1, ACOX1, PKD2, DYM, DNAAF11, ABCA1, VSX2, FBXL3, SLC26A2, RB1, DPP7, NPHP4, BMP1, OCA2, COL9A3, NECAP1, SLC16A2, GPC3, CHRNB1, USP45, TXNL4A, XYLT1, ETFRF1, SPAST, TBX4, CTSK, PRKAG1, TRAPPC6B, STXBP1, APEX2, TWIST1, SLC22A5, SATB2, CYP2U1, C7, GJC2, UPF3B, TLK2, PRDM15, SLC6A19, KCNH1, HCN1, ANOS1, TK2, WWP1, NGLY1, TP53, LCAT, CAPN5, FGF12, PLCB1, SLC34A2, RPL18, FAM20C, ECM1, STUB1, COL9A2, FLNA, COL12A1, FYRD1, CRACR2B, CTNNB1, GNE, BCL11A, COQ8A, TGFB2, KLHL10, HNRNPU, PRPF4, ROR2, COX10, TAPBPL, IGF1R, CSGALNACT1, HADH, GMPPA, ZNF529, GLI2, FPGS, CCDC32, SH3BP2, NRAS, GDF5, RERE, PLG, TNFRSF6B, SPART, CIMIP2B, DNM2, ERCC8, MBTPS2, SUCLA2, CTNNA1, RASA1, COQ2, PTS, GJA5, KIF1A, P3H1, MMACHC, IGSF10, CAST, TPR, ASPA, GFPT1, OTUD1, BLTP1, PDCD10, MGME1, DRC1, ATF6, BRCA1, SCUBE3, PANX1, CKAP2L, AP3B1, JAM2, CREBBP, SETD5, EDAR, EVC, TOE1, SNAP29, CHMP4B, CUL4B, ALK, EXOSC5, GPLD1, CDH11, GABRA1, PITX3, UCHL1, GRIP1, DDC, MNS1, PFN1, DGAT1, PAX2, SERPINB7, WWOX, ADCY5, DCPS, SYT2, IL12RB1, ENKD1, CEP57, HOXD13, OPTN, PAX4, NR4A2, NOG, NFKB1, STXBP2, PLCG2, TTR, SLC10A1, ELMO2, ATP2C1, SLC35D1, PSENEN, HNF1A, BEST1, KCND2, MEN1, FANCL, EPHB4, GUCA1A, GRIA2, TAOK1, TECRL, TUBA1A, VLDLR, COL11A2, VWA1, RNASET2, PRX, SACK1E, JAK1, RPS6KA3, PPT1, POU1F1, AHDC1, GDNF, MYT1L, CAPN15, ACY1, POLD1, RPS7, SCN10A, KIF20A, UGT1A4, HACE1, SLC25A15, VEGFC, SON, ESR1, CYP11B1, TMEM120A, SMO, DDR2, PRAF2, OR6C75, SH3PXD2B, RNF24, CSNK2A1, NDUFA1, SEC61A1, SCN4A, MYSM1, PSMB9, GORAB, FARSB, GCM2, FGG, RPE65, MPLKIP, NF1, HSD17B3, XPOT, HMBS, OTULIN, STAT2, KISS1R, FECH, TECTA, ISLR, PAGR1, CEP55, MYO1E, DSG1, BRCA2, GAN, CYBC1, GLB1, RAI1, ADA2, TRAP1, SF3B4, ATP8A2, NLRP12, CA2, NODAL, ATAD3A, IFIH1, MYH7B, B3GALNT2, FREM1, MYBPC3, TBC1D2B, BBS7, OSTM1, CERT1, GFAP, PRPH2, CCM2, SLC1A3, POP1, TMIE, MC4R, HSPB2, POLE, LBR, SERPINC1, POMK, CYP27A1, PSD, ZNF423, HAL, FERMT1, TRIM28, LDLR, FGF10, GATA3, CLCN1, CFTR, HLCS, SCNN1A, POFUT1, PEX6, SAMD9L, CSF3R, HOXA2, TTC7A, CLCN6, BUB1B, MTHFD1, PSMB8, STX3, SRC, LIPG, EXOSC9, CPAMD8, TBC1D4, USB1, YWHAG, POR, RBL2, SIPA1L1, STING1, POT1, CYFIP2, SULT2B1, TMPRSS9, SLC40A1, PAPSS2, LMF1, ADGRV1, EPG5, MTRFR, SPG11, CASZ1, ZMYND10, KY, GATA2, UBA2, MFF, AMMECR1, PDE2A, INS-IGF2, PDE6A, NPR3, RYR2, EXPH5, IL10RA, EWSR1, SDF4, HK1, DNAJC17, DDX41, SLC6A8, TPM3, AP4E1, FAM20A, CNTN5, SETBP1, CNTNAP1, BMPR1B, SMC1A, POLH, SLC25A3, APTX, NOTCH3, LAMA2, HMCN1, UBAP1, FAM131C, PACS1, MFAP5, CLCN5, KDM6A, GDF1, ARL13B, CA4, CPT1A, CABP2, GRIA1, DSPP, CXCR4, CEL, GATA5, CYP27B1, SCYL2, TCF12, FLCN, PCYT1A, MTTP, UBA5, FARS2, ITPA, MYL9, MERTK, AP5Z1, DMRTA2, FAM161A, OCRL, KRT83, L1CAM, FLNC, CPT2, BCOR, SOX11, DYRK1A, FBN1, PNPLA8, SBDS, PMVK, HACD1, GNG3, SERPINB8, ATP7B, KYNU, CHRND, ATN1, HPGD, MAX, VPS35L, EDNRB, POLR3GL, BCKDHB, ALX4, ITK, IRAK4, SUV39H2, HNRNPK, MTFMT, DPH2, NUP188, C6, HYDIN, TMEM94, NIPBL, F7, CYP17A1, TBX1, RAF1, EPHA2, RPL11, PPOX, TNR, BTK, NDUFS6, NR0B1, RDH12, NDUFB3, MEF2C, GOLGA2, CNTNAP3, CLN8, COL11A1, NOD2, TSEN54, NAA15, TRPV3, SPTAN1, PRKAG2, SRPK2, PHEX, PTDSS1, TNNI3, CARD14, DES, NLGN3, WFS1, SEPSECS, SLC19A2, FTL, NCOR1, RUNX1, LHX4, ARHGAP29, PDCL3, XIAP, PAX3, CACNA1C, PHOX2B, PCP2, SPEN, TLR3, MRTFA, ARHGEF9, TRIO, NF2, CTNS, EEF1A2, KDM5C, SERPINF1, MPO, CDKN2B, MYO3A, TCN1, CAMK2A, POGLUT1, CC2D2A, SLC25A46, GABRB3, ZNF462, AHI1, CNTN3, ITGA2B, TNNI3K, CIB2, PAX9, PEX1, MMUT, BAP1, FUT8, APAF1, TBX19, PMP22, POPDC1, ASCC1, WDFY3, DCC, GREB1L, IL17RD, CYCS, CIITA, CACNA1A, DOCK8, TRPM3, PIEZO1, FOXH1, KIF7, EGFR, WDR73, RBM10, PRUNE1, CYP7B1, PODNL1, TENM1, GABRG2, SPATA7, SOX3, RPGRIP1L, KHDC4, KCNE1, ARG1, DNAI1, GALC, SMARCA4, GNS, HAMP, PAH, SLC39A13, AP2S1, ANGPT1, HTRA1, DNAH11, LPA, SVEP1, ELP4, ITGB6, RARS2, EPOR, IQCB1, CD70, IMPA1, PCDH12, HAND1, KCNN2, FANCA, TREM2, RBM20, KANSL1, ITGB3, HP, SCN2A, CHRNB2, CARD11, ADAMTS19, ADAMTS13, HAAO, PPP2R5D, HOXA13, NR3C2, KIF15, ISL1, CASR, CDK5, C2, SLC12A1, ITPR1, POC1A, ODAD2, COL4A5, FZD6, GDF6, MAPKAPK5, HCN2, SMARCD2, BRWD3, CCDC39, CILK1, MYCN, CTNND2, SLC11A2, MCIDAS, KCNK4, ALS2, SNAP25, KCNQ1, RCCD1, COL4A3, PHKB, RET, PGAP1, ITGB2, STAT3, MYLIP, SIGLEC1, GJB2, HS6ST1, UBE2T, AVPR2, RORB, HSD17B10, TENM3, PDE3A, SFXN4, CDKN1C, NSD2, MACF1, TGFBR3, ACSL5, ATP10B, NTRK1, NFIA, ATRIP, HGSNAT, CHM, GPR143, KCNK9, ADAM22, NT5E, ARID1B, CPLANE1, ODAD4, HIVEP1, FASTKD2, ITM2B, DCT, CUL3, HOGA1, FGFR3, UBE3B, SPTLC1, SALL4, CLCN7, ANO5, UQCRQ, SMAD4, FTO, EMC4, EPAS1, NOBOX, EYA1, VPS16, WRN, KMT2B, POMC, CACNA1E, GALNT2, QDPR, PRKCA, PITX2, PDGFB, HBS1L, KCNK17, SEMA3D, TGFBR1, FANCB, SEC24B, CDK10, SCN5A, ATP6V1H, NEXMIF, CYP2D6, ACADM, RRAGC, FOXC2, ARID2, ABCG5, TGDS, ZEB1, ZMYM2, NSD1, CDC14A, SMPX, RMND1, SLC4A1, ATP2B3, SLC29A3, SERPINA3, NHEJ1, DND1, DSP, PEX10, UROS, HDDC3, ASNS, GIT1, LETM1, RAPSN, COL13A1, TYK2, NPHS1, MMP9, DCX, CASK, PBK, ATOH7, TRAPPC4, MARS1, NPC1L1, ASGR1, TSR3, ABCC6, CHST6, ADA, DNAAF4, SUCLG1, HAND2, CHRNE, ABCA3, MBD5, NEUROD2, CACNA1G, CFB, MINPP1, CETP, NRBP2, PNKP, PDLIM3, SLC35H1, MYO9A, CCNO, BCKDHA, FBP1, ALOXE3, COL7A1, TRIM63, BRAF, CP, DMP1, EGLN1, ATRX, MRPL35, FOXG1, AUTS2, GATA1, BCL10, FGFR1, POU3F4, TMEM67, SMS, MIB1, ATP6V1B1, NEK3, PRRG2, EEF1B2, ELAVL3, GJA1, PQBP1, TBX15, H2AX, OTUD7A, STEEP1, COCH, ALG2, EPB41, SCYL1, TNFRSF13B, BBS9, FBXO31, ERCC6L2, KIF21A, GRIN2D, ACSL4, ALPL, CWF19L1, ATR, NPHP3, PARK7, CAV1, B3GAT3, ATP2A2, TRAPPC9, GAA, LMX1B, SCN4B, ZBTB16, CDK13, NHERF1, GRN, TTN, ALX1, RPL5, AFF2, ARSB, CRY1, RHAG, LEMD3, ASXL1, IBA57, NAGLU, HEXA, SARM1, SOX5, IL21R, NLGN4X, MLH1, CCNH, AP4B1, ANGPTL3, BFSP2, CDC42, RRM2B, LTBP3, FBXL4, ROBO2, TBCEL-TECTA, SACK1H, SNX14, PIGN, KCNA2, SETX, ADNP, AMBRA1, COQ9, PDGFRB, TMPRSS6, EBP, CHSY1, COL1A1, AGXT, AFG2A, F12, PRLR, CEP290, POMGNT2, GALNT3, TP53I13, CACFD1, TRIP11, ACTB, PRKCE, PEG10, SIAE, CCDC40, GNAO1, GALNS, ANKH, PRKN, SLC26A4, APOBR, FLT4, PTH1R, EOGT, GRM1, WNK1, TOR1A, SLC6A2, SLC34A1, SYN2, NEK1, DLK1, CCNQ, CBL, TGFBR2, FANCM, GALT, ANKRD11, ABCD1, PROKR2, NKX2-5, QRICH1, SCN3B, JAK3, EXT2, CDK19, GP1BB, FOXL2NB, VPS41, SLC2A9, ABCB4, PDE4D, GDAP2, HHAT, CEP112, GRHL3, PRPS1, MSRB3, MGP, KCNMA1, ALX3, CHMP2B, UNKL, FOXP3, PLA2G5, ADAM17, CASP1, SYNE1, DPY19L2, BAAT, GAD1, ARAF, REEP1, LGI4, NRAP, FTSJ1, CCDC134, CBY1, MRAP2, WAC, DNAH17, C9, TRNT1, PYGM, GPT2, MYH10, AIP, KANK1, UGDH, SDHAF2, FREM2, WDR81, GNA11, IRF2BPL, ABCC8, VPS11, CHST14, NBN, CLCN4, SLC12A2, SNCA, KRT5, HNF4A, DNAJB13, EPO, PDHA1, SLC4A4, CD40LG, FOXE1, KRT8, HOXB1, MYO5B, FOXC1, MAMLD1, HJV, NR2F2, CYP24A1, EDNRA, PLA2G7, AAAS, CD55, RAD51B, TBC1D20, IGHMBP2, TIMP4, STAR, DYRK1B, EFTUD2, CYP4V2, ROGDI, TRIP12, SCARB2, SMARCAL1, LIM2, SCN8A, PRDX1, CYP2F1, PSMC3, TRPV4, DPYD, HSD3B2, NOTCH1, PSMD12, SCRIB, ASPM, DNMT3A, TNFRSF11A, SET, DEAF1, CSF1R, RBSN, SLC2A1, CA9, NADSYN1, SCN3A, PCCA, KCNT1, ADSL, ZEB2, SQSTM1, LRG1, KIRREL3, HIPK4, PKP1, KCNE2, ACTRT3, NLRP1, GPSM2, CHAMP1, GATA4, LNPK, DNASE1L1, SIM1, CFAP300, ASL, MED12, MFN2, AVIL, MYH8, SIX1, LRRTM4, BAG3, RSPH1, L2HGDH, TMX2, RAG2, PTCHD1, IRF3, PLEC, EP300, LAMC3, PARN, DENND11, CDC42BPB, STAT1, PRDM6, DLG4, FLNB, MID1, ALDH1A3, SUPT5H, DCLRE1C, ASXL3, PLTP, TRRAP, KCNJ2, SCN11A, AP4S1, CACNA1F, PGAP3, NR2E3, PRKRA, MYLK3, PHLDB3, CASP9, F9, KDR, NCKAP1, C3, UNC13D, TCTN2, EDA, PRRX1, CNGA3, C12orf57, LRRN4CL, SERPINI1, SLX4, MAP2K1, DNAH5, GNB5, MC2R, TPP1, EFNB1, KCNQ2, PPP1R12A, CYBB, ABCC9, GLMN, SOCS3, F10, ADAMTS2, UBE3A, MYH11, CLPB, CTRC, AFG3L2, A3GALT2, MAP3K7, FAAP24, SHBG, APOE, TGFB3, KMT2D, HPSE2, THAP7, FBXO11, TRPS1, LAMP2, CWC27, TNFAIP3, AP1S1, APPL1, XAF1, GPD1L, TACR3, FUS, ALOX12B, BMP4, SHH, CARMIL2, VPS13A, RBM28, CYP26C1, MYORG, GATAD2B, KMT2A, UCP3, XRCC4, ANK2, TSHR, PRKCD, IFNG, CSTA, ZAP70, ARX, AARS2, DCTN1, GGN, MESP1, CLN6, AQP2, QRICH2, PRSS50, FYB1, ABCC2, C10orf67, HCN3, EPM2A, MAN1B1, COL2A1, ST3GAL5, DENND5A, NONO, SLCO2A1, NEFL, SUPT16H, SLC7A6OS, CHRNG, GLI3, SCNN1B, TPO, STIL, EBF3, DGKE, SERPINE1, TUBB1, WNT7A, TG, SMC3, ABCA4, IGSF1, MICU1, ACADS, PLCD1, HTR2B, WDR36, MSH3, ABCB7, N4BP2L1, SCNN1G, TTC12, P3H2, MCM3AP, TDP2, CELSR3, ZFYVE26, UBE4A, MC3R, PKP2, UGGT1, LMAN1, HESX1, MAP1B, KCNJ10, TBR1, TNFRSF10B, KLB, PIGG, BSND, DUOX2, THSD1, OTX2, SOST, SEMA3A, EIF2B2, TRIM32, GNRH1, NCSTN, PROS1, RAD51C, NSUN3, MPL, PRSS1, DZIP1L, ALDH1A2, PLP1, ALDH7A1, AFF4, ATP1A2, WEE2, PCSK1, MITF, CHD8, TLCD3B, DIAPH1, ADCY3, TUB, SLC39A5, SOS1, DLX3, BTD, PEPD, CTSB, MYOC, GPC6, TNNT1, CCDC141, EXOC7, TRPM6, TYR, LMBR1, CNNM2, IFT27

Column: 13073_2023_1261_MOESM1_ESM.xlsx-Table_S9-Gene
Genes (7): JAK2, LRRK2, PSEN1, HFE, PTPN22, HBB, TTR

Column: 13073_2023_1261_MOESM1_ESM.xlsx-Table_S10-CHROM
Genes (5): HBB, HFE, JAK2, PTPN22, LRRK2
